Paper: PMC13812097
Source: Rummagene, which extracts columns of genes from supplementary tables. Genes are given as human symbols even where the study used another organism, and not in the table's order.

Column: 41467_2026_79162_MOESM4_ESM.xlsx-Table_S3-Unnamed_3
Genes (2268): AAAS AACS AAK1 AAR2 AARS1 AASDHPPT ABCA13 ABCB10 ABCB6 ABCB7 ABCC1 ABCC2 ABCC3 ABCC4 ABCD3 ABCF1 ABCF2 ABCF3 ABCG2 ABHD16A ABI1 ABR ABTB3 ACAA1 ACACA ACACB ACAD10 ACAD8 ACAD9 ACADM ACADS ACADSB ACADVL ACIN1 ACLY ACO1 ACO2 ACOT1 ACOT7 ACOT8 ACOT9 ACSL3 ACTN1 ACTN4 ACTR1A ACTR2 ACTR3 ACVR2B ADAM10 ADAR ADD1 ADNP AFAP1 AFDN AFG3L2 AFTPH AGFG1 AGFG2 AGK AGPAT2 AGPS AGR2 AHCTF1 AHNAK AHNAK2 AHR AHSA1 AIFM1 AIFM2 AIMP1 AIMP2 AK6 AKAP1 AKAP10 AKAP12 AKAP13 AKAP17A AKAP8L AKR1B1 AKR1B10 AKR1C2 AKR1C3 AKT1 AKT2 AKT3 ALAS1 ALB ALDH18A1 ALDH1A1 ALDH1A3 ALDH1B1 ALDH1L2 ALDH2 ALDH3A1 ALDH3A2 ALDH3B1 ALDH4A1 ALDH5A1 ALDH7A1 ALDOA ALG1 ALG12 ALG2 ALG3 ALG5 ALG8 ALMS1 AMFR AMIGO2 ANAPC1 ANAPC5 ANAPC7 ANKHD1 ANKRD28 ANP32E ANTXR1 ANXA1 ANXA2 ANXA5 ANXA7 AP1G1 AP1G2 AP1M1 AP1S1 AP2A1 AP2A2 AP2B1 AP2M1 AP2S1 AP3B1 AP3D1 AP3M1 AP4B1 AP4E1 AP4M1 AP4S1 APBB1 APOBEC3F APOD APRT APTX AQR ARAF ARAP3 ARCN1 ARF4 ARF5 ARF6 ARFGAP1 ARFGEF1 ARFGEF2 ARG1 ARGLU1 ARHGAP1 ARHGAP12 ARHGAP18 ARHGAP21 ARHGAP26 ARHGAP29 ARHGAP35 ARHGEF1 ARHGEF10 ARHGEF18 ARHGEF2 ARHGEF28 ARHGEF6 ARID2 ARL1 ARL15 ARL2 ARL3 ARL6IP4 ARL6IP5 ARPC3 ARPC4 ARPC5 ARV1 ASCC1 ASCC3 ASNS ASPH ASS1 ASTE1 ATAD3A ATAD5 ATG2B ATG9A ATIC ATL1 ATL2 ATL3 ATM ATP13A1 ATP1A1 ATP2A2 ATP2B1 ATP2C2 ATP5F1A ATP5F1B ATP5F1C ATP5MF ATP5MG ATP5MK ATP5PB ATP5PO ATP6V0A1 ATP6V0D1 ATP6V1A ATP6V1C1 ATP6V1H ATPAF2 ATXN10 ATXN2 ATXN2L AUP1 AURKB AVL9 AXL AZI2 B3GALT6 BAG2 BAG6 BAZ1A BAZ1B BCAP29 BCAR1 BCAS3 BCCIP BCKDHA BCKDK BCLAF1 BICC1 BIRC6 BLVRA BLVRB BMP7 BMS1 BPHL BPTF BRAT1 BRIX1 BTAF1 BUB1 BUB3 BYSL BZW1 BZW2 C17orf75 C1QBP C1orf35 C3orf38 C9orf43 CA12 CACNA1D CACYBP CAD CALD1 CAMK2D CAMSAP1 CAND1 CAP1 CAPN1 CAPN2 CAPZB CARD6 CARD9 CARMIL1 CARS1 CASD1 CASP8 CAST CAV1 CAV2 CAVIN1 CBLB CBR1 CBX4 CC2D1A CCAR2 CCDC102A CCDC171 CCDC47 CCNB1 CCNT1 CCT2 CCT3 CCT4 CCT5 CCT6A CCT7 CCT8 CD1D CD2AP CD44 CD63 CDC16 CDC23 CDC27 CDC37 CDC42 CDC42BPA CDC42BPB CDIPT CDK1 CDK12 CDK17 CDK2 CDK5 CDK5RAP1 CDK5RAP2 CDK6 CEBPZ CECR2 CEP152 CEP170 CEP350 CEP44 CEP97 CEPT1 CERS6 CFL1 CHAMP1 CHCHD3 CHD1L CHD2 CHD4 CHD9 CHEK1 CHERP CHMP2B CHMP7 CHORDC1 CHP1 CHUK CIAPIN1 CIP2A CKAP4 CKAP5 CLASP2 CLCNKB CLINT1 CLK3 CLK4 CLMN CLN3 CLN6 CLP1 CLPTM1 CLPTM1L CLPX CLTC CLUH CMPK1 CMTM8 CNKSR2 CNN2 CNN3 CNOT1 CNOT12 CNOT8 CNP CNTN1 CNTNAP3B COASY COG1 COG4 COIL COMMD10 COPA COPB1 COPE COPG1 COPG2 COPS2 COPZ1 COQ5 COQ6 COQ8A COQ8B CORO1C CORO7 COTL1 COX7A2 COXFA4 COXFA4L3 CPAMD8 CPLX2 CPNE1 CPS1 CPSF3 CPSF6 CPT1A CRACD CRCP CRNKL1 CRTAP CRYBG3 CRYZ CSDE1 CSE1L CSK CSNK1A1 CSNK2A2 CSNK2B CSRP1 CSTPP1 CTBP1 CTBP2 CTDNEP1 CTNNA1 CTNND1 CTPS1 CTPS2 CTSB CTSC CTSD CTSL CTTN CTTNBP2NL CUL1 CUL4A CUL4B CUL5 CUL9 CYB5R3 CYBC1 CYFIP1 CYLD CYP1B1 CYP20A1 CYP24A1 CYP2S1 CYP51A1 CYSTM1 D2HGDH DAD1 DAGLB DAP3 DARS1 DARS2 DBNL DBT DCAF1 DCAF13 DCAF7 DCAKD DCBLD2 DCP1A DCPH1 DCTN1 DCUN1D1 DDOST DDX1 DDX17 DDX18 DDX19B DDX20 DDX21 DDX23 DDX24 DDX27 DDX28 DDX31 DDX39A DDX39B DDX3X DDX3Y DDX46 DDX47 DDX5 DDX50 DDX52 DDX54 DDX55 DDX56 DDX6 DDX60 DECR1 DECR2 DENND2B DENND4C DENND5B DEPDC7 DERL1 DERL2 DHCR24 DHCR7 DHFR DHRS7B DHX15 DHX29 DHX30 DHX32 DHX33 DHX34 DHX35 DHX36 DHX37 DHX57 DHX9 DIABLO DIAPH1 DIAPH2 DIMT1 DIS3 DLAT DLD DLG5 DMTN DMXL2 DNA2 DNAAF5 DNAH7 DNAJA1 DNAJA3 DNAJB12 DNAJB6 DNAJC10 DNAJC11 DNAJC12 DNAJC13 DNAJC7 DNM1 DNM1L DNM2 DNM3 DOCK1 DOCK10 DOCK11 DOCK5 DOCK7 DOCK9 DOLPP1 DOP1B DPM1 DPY19L1 DPYSL2 DPYSL4 DRG2 DSG2 DSP DST DSTN DTL DTWD2 DTYMK DVL2 DYM DYNC1H1 DYNC1LI1 DYNC1LI2 DYNC2H1 DYRK1A EARS2 EBP ECD ECH1 ECHDC1 ECHS1 ECI2 ECPAS ECT2 EDC3 EDC4 EEF1A1 EEF1A2 EEF1D EEF1E1 EEF1G EEF2 EFHD2 EFL1 EFR3A EFTUD2 EGFR EGLN1 EHBP1 EHD1 EHD2 EHD4 EI24 EIF2AK2 EIF2AK3 EIF2AK4 EIF2B1 EIF2B3 EIF2B4 EIF2S1 EIF3A EIF3B EIF3D EIF3E EIF3F EIF3G EIF3K EIF3L EIF3M EIF4A1 EIF4A3 EIF4B EIF4E EIF4E2 EIF4G1 EIF4G2 EIF5 EIF5A EIF5B ELAC2 ELAVL1 ELMO2 ELOVL1 ELOVL5 ELOVL7 ELP1 ELP3 ELP4 ELP6 EMC1 EMC3 EMC4 EMC7 EMD EML4 ENAH ENO1 EP400 EPB41L1 EPB41L2 EPB41L4B EPHA2 EPHX1 EPM2AIP1 EPRS1 EPS8L2 ERAL1 ERAP1 ERBIN ERCC2 ERCC3 ERCC6L ERF ERGIC1 ERGIC2 ERGIC3 ERI1 ERLIN1 ERLIN2 ESYT2 ETF1 ETFA ETFB EVL EWSR1 EXOC2 EXOC3 EXOC4 EXOC5 EXOC6 EXOC7 EXOSC8 EYA4 EZR FADS1 FADS2 FAF2 FAM107B FAM114A1 FAM114A2 FAM120A FAM120C FAM91A1 FANCD2 FANCI FAR1 FARP1 FARP2 FARSA FARSB FASN FASTKD2 FASTKD4 FASTKD5 FAT1 FAU FBL FBLL1 FBXL12 FBXL18 FBXO22 FBXO3 FBXO7 FDXR FERMT2 FGD4 FGD6 FH FHOD1 FIBP FKBP15 FLG2 FLII FLNA FLNB FLNC FLOT1 FLVCR1 FMR1 FN1 FNBP1L FOCAD FOXK1 FOXK2 FOXRED1 FRYL FSCN1 FTSJ3 FXR1 FXR2 FYTTD1 G3BP1 G3BP2 G6PC3 G6PD GABRB3 GALE GALK1 GANAB GAPDH GAPVD1 GARS1 GART GATD1 GBF1 GCLM GCN1 GCNT3 GDI2 GEMIN4 GEMIN5 GEMIN6 GEN1 GFM1 GFPT1 GFPT2 GIGYF1 GIGYF2 GLMN GLS GLUD1 GMDS GMPPA GMPS GNA13 GNAS GNE GNL1 GNL2 GNL3 GOLGA3 GOLGA4 GOLGB1 GOLT1B GPAA1 GPATCH1 GPI GPS1 GPX8 GRAMD1A GRB10 GRK2 GRSF1 GRWD1 GSDMD GSDME GSK3A GSK3B GSPT1 GSPT2 GSR GSTK1 GTF2I GTF3C1 GTF3C3 GTF3C5 GTPBP10 GTPBP4 GTPBP6 GULP1 H4C16 HACD2 HACD3 HACL2 HADHA HADHB HARS2 HAUS5 HAUS6 HAX1 HBS1L HCFC1 HDAC1 HDHD5 HDLBP HEATR1 HEATR3 HEATR5A HEATR5B HEATR6 HELLS HERC1 HERC2 HERC5 HEXA HID1 HINT1 HIP1 HIP1R HKDC1 HLA-G HLCS HLTF HM13 HNRNPA0 HNRNPA1L2 HNRNPA2B1 HNRNPAB HNRNPD HNRNPF HNRNPH1 HNRNPH2 HNRNPH3 HNRNPLL HNRNPM HNRNPU HNRNPUL2 HOMER1 HP1BP3 HPF1 HPGD HPS5 HPS6 HRNR HS1BP3 HS2ST1 HSBP1 HSD17B10 HSD17B11 HSD17B12 HSD17B7 HSDL1 HSDL2 HSP90AA1 HSP90AB1 HSP90B1 HSPA12A HSPA2 HSPA5 HSPA6 HSPA8 HSPA9 HSPB1 HSPD1 HSPE1 HSPH1 HTT HUWE1 HYCC1 HYOU1 IARS1 IARS2 IBTK ICMT IDH2 IDH3A IDH3B IDH3G IFI16 IFIT5 IFT122 IFT140 IFT172 IFT22 IFT74 IGBP1 IGF2BP1 IGF2BP2 IGF2BP3 IGHMBP2 IKBKB ILK IMMT IMPA1 IMPA2 IMPDH2 INA INF2 INO80 INPP5K INTS1 INTS10 INTS11 INTS15 INTS3 INTS4 INTS5 INTS7 INTS9 IPO11 IPO13 IPO4 IPO5 IPO7 IPO9 IQGAP1 IQGAP3 IQSEC2 IRAK1 IRAK2 IRF3 IRS2 ISOC2 ITCH ITGA3 ITGAV ITGB1 ITGB5 ITPKC ITPR1 ITPR2 ITPR3 ITPRIP ITSN2 JAK1 JPT1 JPT2 JUP KANK1 KANK2 KDELR1 KDELR2 KDELR3 KDM2A KIAA1671 KIDINS220 KIF11 KIF14 KIF16B KIF22 KIF23 KIF2A KIF5B KIFBP KIFC3 KIRREL3 KLHDC7A KLK13 KNTC1 KPNA1 KPNA2 KPNA6 KPNB1 KRT1 KRT10 KRT14 KRT16 KRT17 KRT18 KRT19 KRT2 KRT38 KRT4 KRT5 KRT6A KRT6B KRT7 KRT73 KRT79 KRT8 KRT9 KSR1 KTN1 KYNU L2HGDH LAMA5 LAMB1 LARP1 LARP4 LARP4B LARS1 LARS2 LAS1L LASP1 LATS1 LBR LCLAT1 LDAH LDHA LDHB LENG8 LENG9 LGALS3BP LIG1 LIG3 LIMA1 LIMCH1 LIMD1 LIPA LIPE LLGL1 LMNA LMNB1 LMO7 LNPEP LONP1 LONP2 LPCAT3 LPGAT1 LPP LRBA LRP8 LRPPRC LRRC14 LRRC40 LRRC49 LRRK1 LSG1 LSM4 LTN1 LUC7L2 LUZP1 LXN LYPLA2 MACF1 MAD1L1 MAD2L1 MADD MAGED2 MAGT1 MAIP1 MANBAL MAP1B MAP2K2 MAP2K3 MAP3K20 MAP4 MAP4K3 MAP4K4 MAP7 MAP7D1 MAP7D3 MAPRE1 MAPRE2 MARK2 MARS1 MAT2A MATR3 MAVS MB21D2 MBOAT2 MBOAT7 MCCC1 MCCC2 MCM2 MCM3 MCM3AP MCM4 MCM5 MCM6 MCM7 MCMBP MCU MCUB MDN1 MED12 MED16 MED19 MED23 MELK MEMO1 MEN1 MEPCE MEST METTL13 METTL16 MFF MFN1 MFN2 MGST1 MICU1 MID1 MINK1 MIS18BP1 MISP MKI67 MLF2 MLH1 MLPH MMS19 MOB4 MOCS3 MOGS MON2 MPDU1 MPRIP MRE11 MRI1 MRPL10 MRPL13 MRPL15 MRPL16 MRPL17 MRPL19 MRPL23 MRPL3 MRPL37 MRPL41 MRPL45 MRPL47 MRPL58 MRPS10 MRPS11 MRPS12 MRPS14 MRPS2 MRPS23 MRPS25 MRPS27 MRPS28 MRPS31 MRPS34 MRPS35 MRPS5 MRPS7 MRPS9 MRTO4 MSH2 MSH3 MSH6 MSTO1 MT-CO3 MT-ND1 MT-ND2 MT-ND5 MTCH1 MTCL1 MTFMT MTFP1 MTG1 MTHFD1 MTHFD1L MTHFD2 MTMR1 MTMR11 MTO1 MTOR MTPAP MTREX MTUS1 MTX1 MUC5AC MUC5B MVP MYADM MYBBP1A MYCBP2 MYD88 MYEF2 MYH14 MYH9 MYL6 MYLK MYO10 MYO15B MYO18A MYO19 MYO1B MYO1C MYO1D MYO1E MYO3B MYO5A MYO6 MYO9A MYO9B MYOF N4BP1 NAA10 NAA15 NAA30 NAA35 NAA40 NACA NAE1 NAGK NALCN NAMPT NARS2 NAT1 NAT10 NAT14 NBAS NBEA NBN NCAPD2 NCAPD3 NCAPG NCAPG2 NCAPH NCK1 NCKAP1 NCLN NCOA4 NDRG1 NDRG3 NDUFA10 NDUFA13 NDUFA9 NDUFAF6 NDUFAF7 NDUFB8 NDUFS1 NDUFS2 NDUFS7 NDUFS8 NDUFV1 NEBL NECAP2 NEDD1 NEDD4 NEDD4L NEDD9 NEIL3 NEK1 NEK9 NELFB NEMP1 NF1 NF2 NGLY1 NIBAN2 NIBAN3 NIP7 NIPBL NKRF NLRP2 NLRX1 NMD3 NNMT NOB1 NOC2L NOC3L NOL10 NOL9 NOLC1 NOM1 NONO NOP2 NOP56 NOP58 NPEPPS NPM1 NQO1 NR0B1 NR3C1 NRP1 NRP2 NSA2 NSDHL NSF NSUN2 NSUN4 NT5C2 NT5DC2 NTN4 NTPCR NUAK2 NUB1 NUBP2 NUCLEOLIN NUDC NUDT1 NUDT5 NUFIP2 NUMA1 NUMB NUP107 NUP133 NUP155 NUP160 NUP188 NUP205 NUP214 NUP62 NUP85 NUP88 NUP93 NUP98 NXF1 OAS3 OAT OCRL ODR4 OGA OGT OLA1 OPA1 OPHN1 OR5M1 ORC1 ORC4 ORC5 ORMDL2 OSBPL3 OSBPL8 OTUB1 OTUD4 OXA1L OXSR1 P4HA1 PABPC1 PABPN1 PACS1 PAFAH1B3 PAICS PAK2 PAK4 PALLD PANK4 PAPOLG PAPSS2 PAQR5 PARD3 PARL PARP1 PARP14 PARP4 PARS2 PARVA PATL1 PBLD PC PCBP1 PCBP2 PCCA PCCB PCID2 PCK2 PCM1 PCMT1 PCNA PCNT PDAP1 PDCD11 PDCD6 PDCD6IP PDE3A PDE4D PDHA1 PDHB PDHX PDIA3 PDIA6 PDK3 PDLIM1 PDLIM5 PDLIM7 PDS5A PDS5B PDXDC1 PDXK PEAK1 PELO PEMT PES1 PEX1 PEX11B PEX14 PEX16 PEX5 PFAS PFKL PFKM PFKP PFN2 PGAM1 PGAM5 PGAP4 PGD PGK1 PGM2L1 PGM3 PGS1 PHAF1 PHB1 PHB2 PHGDH PHKA1 PHKA2 PHKB PHLDA1 PHLDA2 PHLDA3 PHLDB2 PI4KA PICALM PIGK PIGO PIGS PIGT PIGU PIH1D1 PIK3C2A PIK3C3 PIK3R4 PKM PKN1 PKN2 PKP2 PKP3 PKP4 PLA2G4A PLAU PLCD3 PLD2 PLEC PLEKHA1 PLEKHA5 PLEKHA6 PLEKHG2 PLEKHG3 PLK1 PLOD2 PLPP6 PLS1 PLS3 PMM2 PMS1 PNO1 PNP PNPLA6 PNPT1 POF1B POLA1 POLD1 POLD2 POLDIP2 POLE POLR1A POLR2A POLR2B POLR2H POLR2M POLR3E POLRMT PON2 POP1 POP4 POP5 PPFIA2 PPFIBP1 PPIA PPM1F PPME1 PPP1CA PPP1CB PPP1CC PPP1R10 PPP1R18 PPP1R2 PPP1R37 PPP1R9B PPP2R1A PPP2R5D PPP4R3B PPP6C PPP6R3 PRAF2 PRAG1 PRDX1 PRDX3 PRDX5 PRDX6 PRELID1 PRIM1 PRKAA1 PRKACB PRKAG1 PRKCD PRKCI PRKDC PRKRA PRMT3 PRORP PRPF3 PRPF31 PRPF38B PRPF4 PRPF40A PRPF6 PRPF8 PRPS1 PRPSAP1 PRPSAP2 PRRG1 PSAT1 PSMA1 PSMA3 PSMA4 PSMA7 PSMB5 PSMB6 PSMC1 PSMC2 PSMC3 PSMC4 PSMC5 PSMC6 PSMD10 PSMD11 PSMD13 PSMD14 PSMD3 PSMD4 PSMD5 PSMD6 PSMD7 PSMD8 PSMF1 PTBP1 PTBP3 PTCD1 PTCD2 PTCD3 PTDSS1 PTDSS2 PTGR1 PTK2 PTK2B PTPN12 PTPN23 PTPN9 PTRH2 PUF60 PUM1 PURA PUS1 PYCR1 PYCR2 PYCR3 PYGB PYGL PYGM QARS1 QNG1 QTRT2 RAB10 RAB11B RAB13 RAB14 RAB18 RAB21 RAB32 RAB33B RAB34 RAB3A RAB3B RAB3GAP1 RAB3GAP2 RAB43 RAB5C RAB7A RABGAP1 RABGAP1L RABL3 RACGAP1 RACK1 RAD21 RAD50 RAF1 RALGAPB RAN RANBP2 RANGAP1 RAP1GAP RAPGEF6 RAPH1 RARS1 RARS2 RASA1 RB1 RBBP7 RBBP9 RBL1 RBM14 RBM15 RBM25 RBM39 RBM47 RCL1 RDH10 RDH11 RELCH RER1 RFC1 RFC5 RFK RHBDD2 RHEB RHOF RHOT2 RHPN2 RIC1 RIC8A RICTOR RIF1 RIN1 RIOK2 RIPK1 RMDN3 RMP24 RMP64 RNASEL RNF213 RNF39 RNH1 ROCK1 ROCK2 RP9 RPAP3 RPF1 RPGRIP1L RPL10 RPL10A RPL11 RPL12 RPL13 RPL13A RPL14 RPL15 RPL17 RPL18 RPL18A RPL19 RPL21 RPL22 RPL23 RPL23A RPL24 RPL26 RPL27 RPL27A RPL28 RPL3 RPL30 RPL31 RPL32 RPL34 RPL35A RPL36 RPL36A RPL36AL RPL37A RPL38 RPL4 RPL5 RPL6 RPL7 RPL7A RPL7L1 RPL8 RPLP0 RPLP2 RPN1 RPN2 RPP25L RPP30 RPP38 RPRD1B RPS10 RPS11 RPS12 RPS13 RPS14 RPS15 RPS15A RPS16 RPS17 RPS18 RPS2 RPS20 RPS23 RPS24 RPS26 RPS27 RPS27L RPS28 RPS3 RPS3A RPS4X RPS5 RPS6 RPS6KA1 RPS6KA3 RPS6KB1 RPS7 RPS8 RPS9 RPSA RPTOR RPUSD3 RRAGA RRBP1 RRN3 RRP12 RRP7A RSL1D1 RTCB RTN4 RTN4IP1 RTTN RUFY1 RUFY2 RUNX1 RUSF1 RUVBL2 S100A10 S100A11 S100A4 S100A9 SAAL1 SACK1D SACK1H SACS SAE1 SAFB SAFB2 SAMD11 SAMD4B SAMD9 SAMM50 SARS2 SAT2 SBDS SBNO1 SCAMP3 SCD SCFD1 SCFD2 SCPEP1 SCYL1 SCYL2 SDHA SDHB SEC11A SEC16A SEC23B SEC23IP SEC24A SEC24B SEC24C SEC31A SEC61A1 SEC63 SEL1L SENP1 SENP3 SEPTIN2 SEPTIN7 SEPTIN9 SERBP1 SERPINA1 SERPINB9 SERPINH1 SETD1A SETX SF3B1 SF3B3 SFPQ SFXN1 SFXN3 SFXN4 SGPL1 SH3BP4 SH3D19 SH3KBP1 SH3PXD2B SHANK2 SHB SHC1 SHKBP1 SHMT2 SHPK SHROOM4 SHTN1 SIN3A SIPA1 SIPA1L3 SKIC2 SKIC3 SKIC8 SLC12A2 SLC12A7 SLC16A1 SLC16A2 SLC1A5 SLC20A1 SLC22A3 SLC25A1 SLC25A10 SLC25A11 SLC25A12 SLC25A13 SLC25A15 SLC25A16 SLC25A19 SLC25A20 SLC25A22 SLC25A24 SLC25A26 SLC25A3 SLC25A32 SLC25A35 SLC25A4 SLC25A5 SLC25A6 SLC26A2 SLC27A4 SLC2A1 SLC33A1 SLC33A2 SLC35B1 SLC35B2 SLC35C1 SLC35E1 SLC35F6 SLC37A4 SLC38A10 SLC3A2 SLC4A1AP SLC67A1 SLC6A6 SLC75A1 SLC7A5 SLC9A6 SLC9A8 SLFN11 SLFN5 SLIRP SLK SMAD2 SMAD3 SMAP1 SMARCA1 SMARCA2 SMARCA5 SMARCAD1 SMARCAL1 SMARCD2 SMC1A SMC2 SMC3 SMC4 SMC5 SMCHD1 SMG1 SMG8 SMN2 SMPD4 SMURF1 SNAP29 SND1 SNRNP200 SNRNP27 SNRNP70 SNRPA1 SNRPD1 SNRPD2 SNRPD3 SNTB2 SNX17 SNX2 SNX24 SNX27 SNX5 SNX6 SNX7 SNX8 SOAT1 SON SPAG9 SPART SPATA2 SPATA20 SPG7 SPTAN1 SPTBN1 SPTLC1 SPTLC2 SQOR SQSTM1 SRBD1 SRGAP1 SRP54 SRP68 SRP9 SRPRA SRPRB SRRM2 SRRT SRSF3 SRSF7 SSR1 SSR4 STAMBP STAMBPL1 STARD3NL STAT1 STAT2 STAT3 STEAP2 STEAP3 STIM1 STK11IP STK39 STK4 STOM STOML2 STOML3 STRIP1 STT3A STT3B STX4 STXBP3 SUCLA2 SUCLG1 SUCLG2 SUGP2 SUN1 SURF4 SVIL SWAP70 SYDE1 SYNE1 SYNE2 SYNJ2 SYNM SYNPO SYNRG SYTL4 SZT2 TACC1 TACC2 TACO1 TAF15 TAF7 TAGLN2 TALDO1 TANC1 TANC2 TANK TAOK2 TARBP1 TARDBP TARS1 TARS2 TAX1BP1 TBC1D15 TBC1D22A TBC1D2B TBC1D5 TBC1D8 TBC1D9B TBCB TBCD TBK1 TBL2 TBPL1 TCERG1 TCF4 TCIRG1 TCP1 TDP2 TDRP TECR TELO2 TEX10 TEX2 TEX264 TEX9 TFB1M TFB2M TFG TFIP11 TFRC TGFBI TGM2 TGS1 THADA THAP12 THBS1 THEM6 THOC2 THSD4 THUMPD3 TIMM21 TIMM23 TIMM29 TIMM44 TIMM50 TIMMDC1 TIPRL TJP1 TKT TKTL2 TLN1 TM9SF1 TM9SF3 TMED10 TMED2 TMEM11 TMEM126A TMEM147 TMEM160 TMEM165 TMEM177 TMEM209 TMEM256 TMEM33 TMEM43 TMEM97 TMOD3 TMPO TMT1B TMTC3 TNFAIP2 TNIP1 TNK1 TNPO1 TNPO3 TNRC6A TNS3 TNS4 TOE1 TOLLIP TOMM20 TOMM40 TOP2A TOP2B TOP3A TOP3B TOR1AIP1 TOR1AIP2 TOR4A TPI1 TRA2A TRABD TRAM1 TRAP1 TRAPPC10 TRAPPC8 TRAPPC9 TRIM2 TRIM25 TRIM34 TRIM47 TRIML2 TRIO TRIP10 TRIP12 TRIP13 TRIP4 TRMT10C TRMT1L TRMT5 TRMU TRNT1 TRRAP TSC1 TSC2 TSEN2 TSEN34 TSFM TSLIG3A TSPO TSR3 TST TSTD2 TTC21B TTC27 TTC28 TTC7A TTC9C TTF2 TTI1 TUBA1C TUBA4A TUBB TUBB2A TUBB2B TUBB3 TUBB4A TUBB4B TUBB6 TUBG1 TUBGCP2 TUBGCP3 TUBGCP5 TUFM TUT7 TWF1 TWF2 TXLNG TXN TXNRD1 TYW1 U2AF1 U2AF2 U2SURP UAP1L1 UBA2 UBAC2 UBAP1 UBAP2L UBASH3B UBE2G2 UBE2I UBE2O UBE3A UBE3C UBLCP1 UBR1 UBR4 UBXN1 UBXN2B UCK2 UEVLD UFL1 UGDH UMPS UNC45A UPF1 UPF2 UQCC1 UQCRC1 UQCRC2 UQCRQ URB1 URB2 URGCP USO1 USP10 USP15 USP16 USP19 USP24 USP3 USP32 USP34 USP36 USP5 USP7 USP8 USP9X UTP15 UTP20 UTP4 UTP6 VAC14 VAPA VARS1 VASP VAV3 VCP VDAC1 VDAC2 VDAC3 VIM VIPAS39 VKORC1 VMP1 VPS13A VPS13B VPS13C VPS16 VPS26A VPS33A VPS33B VPS35 VPS35L VPS37A VPS45 VPS51 VPS52 VPS53 VRK1 VRK2 VTN VWA8 VWF WAPL WARS1 WASHC4 WASHC5 WASL WDFY1 WDFY3 WDPCP WDR1 WDR18 WDR3 WDR36 WDR41 WDR45 WDR59 WDR7 WDR75 WDR81 WDR83 WDR91 WFS1 WIPF2 WNK1 WWP1 XAB2 XIAP XPNPEP3 XPO1 XPO5 XPO6 XPO7 XPOT XRCC5 XRCC6 XRN1 XRN2 YAP1 YARS1 YARS2 YBEY YIF1B YIPF5 YKT6 YTHDC1 YTHDC2 YTHDF1 YWHAE YWHAQ YWHAZ ZBTB16 ZBTB38 ZC3HAV1 ZC3HC1 ZDHHC17 ZDHHC21 ZFYVE16 ZFYVE26 ZMYM4 ZNF185 ZNF281 ZNF326 ZNF622 ZNF638 ZNFX1 ZW10 ZWILCH ZYG11B ZYX ZZEF1
